Paper: PMC11137289
Source: Rummagene, which extracts columns of genes from supplementary tables. Genes are given as human symbols even where the study used another organism, and not in the table's order.

Column: DataSheet_1.docx-0-Target
Genes (20): CD163, CD24, CD274, CD4, CD80, CD83, CD86, CSF1R, CX3CR1, FCGR1A, ITGAE, KIT, MRC1, NCR1, NT5E, PTPRC, SIGLEC1, SIGLEC5, TFRC, TIMD4
